Paper: PMC4682088 (part 2 of 2)
Gene lists read by software from the paper's tables and supplementary files (Rummagene). Names were converted to human gene symbols, whatever the organism studied; row order is not kept.

Column: mmc4.xlsx-Table_S4-Unnamed_2
Caption: Lgr5-GFP-high versus Lgr5-GFP-low crypt cells purified from Lgr5-GFP knockin mice (Muñoz et al., 2012) (**Table S4**)  Table S4. Producing a Gene Signature Specific for YFP-Label Retaining Stem Cells, LRC SignatureSee Buczacki et al. (2013)
Genes (344): ZNF48, OLFM4, ALMS1, IFFO2, STK39, RNF43, ETV6, AK7, HUNK, SORBS2, CNN3, FARP1, ZMYM1, FZD7, SPICE1, PTPRM, ESAM, CITED4, TIMELESS, LPAR6, SORCS2, DDB2, CGNL1, FZD2, APCDD1, KLHL24, TTPA, RASSF4, PTPRO, CLU, SYCN, TNS4, VDR, KCNE3, NFIC, EHF, VNN1, CIT, GPLD1, OBI1, GRB7, TNFSF10, ATP11A, ZNF318, PHC1, WWP1, SEMA3B, SORD, KRT23, CIBAR1, CES1, CABCOCO1, PCDH8, ZNF503, MPZL1, AQP1, KLHL23, ZNF292, ZNF618, YAP1, ZFHX3, BRCA2, PPP1R9A, SRL, TSPAN5, RHBDF1, ARL4C, TRIM37, CSTPP1, DMPK, NFIA, GKAP1, PICALM, ZNF397, IFITM2, PELI2, TUBB2B, MARVELD1, RCCD1, TMEM131L, NOD1, NRN1, KIF20A, PSD3, CLCA1, FGFR4, PLS3, CACHD1, ATM, PNPLA7, FRAS1, NAP1L1, ATR, MPZL3, RHOBTB3, SHISA2, MAGED1, MEX3A, ASCL2, HAUS4, PBX1, MECOM, DTL, DACH1, ORC1, ELL3, CD320, RASSF5, GPRASP3, TBC1D9, SLC39A10, ZNRF3, PPM1F, UTRN, MYC, PRKACB, SOAT1, RGS12, DAPK2, XRCC5, TBC1D4, FAM171A1, PLA2G4A, CD44, SMO, PHLDB2, SFRP5, NOTCH2, CPN1, MCM8, RNF32, IL17RD, NAV1, CDCA7, PRELP, HIRIP3, APP, WDR90, CDO1, SMOC2, DCT, TEX9, CTTNBP2, LECT2, TFPI, NR2E3, ADRA2A, RASA3, PSRC1, ERI2, RGMB, SLC19A2, TLR2, FADS1, LCP1, NRG4, GAS6, PDS5B, PDE3B, ZBTB38, CA12, GLRX, SLC12A2, SLC16A13, IMPDH2, CYP2E1, KCNQ1, ZNF12, CBX6, SLCO3A1, UNG, CEP192, IMMP2L, SPATA24, BCKDHB, HLA-DQA1, FMNL2, PALB2, ZNF275, SLC27A2, CDC42EP1, AGR3, EPHB3, KLHL8, SESN3, ELMO1, PCK2, MYO1B, TMEM209, FBXO21, BLNK, CC2D2A, FSTL1, EMP2, SESTD1, BCL7A, ASPM, GRAMD1A, ARHGAP39, LRIG1, FGD1, TBC1D19, POLE, IGFBP4, SDC4, IFT122, EPHA4, ZNF462, SEPTIN6, HDAC11, MIF, ESRRG, PRPS2, TNS3, TMEM9, MDN1, LGR5, KIF12, NOTCH1, AFAP1L1, PLPP3, CKAP2, CENPF, TRIM32, WWTR1, GEMIN8, ENTREP3, TNFRSF19, TRIM44, GINS1, EVL, ZBTB25, PPAT, TTC21B, CIITA, KANK1, HLA-DRB5, RASL11B, NRTN, SEMA7A, SCN2B, POGLUT1, MSI1, SMARCD3, CLIC6, AFAP1, SLC44A2, SGK1, EFNA4, SPAG5, ISYNA1, HEMGN, TTC23, POLI, ALDH7A1, SOX9, FHDC1, CLCA2, ZFP90, MAN2A2, ZNF566, ILF3, PDGFA, LAMB3, IFITM3, PTPRS, LIPT2, TEAD2, DCTD, CDCA7L, TIFA, NEMP1, NIN, LYSMD2, CSAD, NAPEPLD, PRKD3, HMBOX1, MCC, DDO, DTX4, ENGASE, ZC3HAV1L, SNX10, PLCE1, RPRD1A, TXNDC16, LARGE1, QSOX2, POGK, S100PBP, TIAM1, SLC14A1, IRS1, PRPF40B, PRRC2B, GABBR1, RDH16, DYNC2H1, SMPX, ESPL1, ANGPT2, VAV3, TGIF2, SLC23A3, ZBTB12, BCL2, TRIM24, POLD1, ZRANB3, PHLPP1, ATG16L2, PLEKHB1, ZNF704, ARHGEF4, WDR35, CDK6, PHF20, PRSS23, MPP3, TMEM132A, ACSM3, TGIF1, PDE8B, LIMK2, PHOSPHO2-KLHL23, PLXNB1, PAICS, TIPE1, CSNK1E, KYAT3, MLH3, SP5, SOX4, LANCL1, ZNF496, ACVR2B, MLXIP, MFGE8, GRK3, IRF2BP2, AXIN2, GREB1, CCDC18

Column: mmc4.xlsx-Table_S4-Unnamed_3
Genes (332): BCL2, MPP3, CA12, ATP11A, CBX6, MECOM, SCN2B, AXIN2, CTTNBP2, ZMYM1, CD320, ISYNA1, CDK6, EVL, EMP2, SLCO3A1, ASCL2, PPM1F, SOAT1, CDCA7L, SORBS2, IL17RD, PDGFA, SFRP5, ZRANB3, SNX10, VDR, GEMIN8, PALB2, ZFHX3, MPZL1, LECT2, PRKACB, PLXNB1, NRTN, SMOC2, TGIF1, IFT122, ADRA2A, LANCL1, RASSF4, FZD7, PELI2, TSPAN5, PCK2, PHOSPHO2-KLHL23, SEPTIN6, MAN2A2, GPRASP3, ZNF48, EHF, PPP1R9A, EFNA4, ZNF566, NFIC, GRB7, KANK1, SGK1, ILF3, DTX4, TUBB2B, GREB1, FAM171A1, IFFO2, ELMO1, PLEKHB1, EPHA4, OBI1, ACVR2B, CLCA2, FMNL2, TTPA, ASPM, APCDD1, SPATA24, ARL4C, PLPP3, ORC1, NOTCH2, WDR90, HAUS4, ELL3, POLD1, PDE8B, UNG, HLA-DQA1, NR2E3, PTPRS, ZNF292, SPAG5, TTC21B, POLE, HEMGN, MDN1, TNS3, FZD2, PRSS23, ETV6, SLC16A13, ESAM, SORCS2, CSNK1E, CLCA1, CEP192, EPHB3, LPAR6, OLFM4, BCL7A, CLIC6, PDS5B, CSTPP1, IFITM2, SYCN, RHBDF1, KYAT3, NAV1, TMEM132A, NRN1, PDE3B, APP, SPICE1, YAP1, RASSF5, RCCD1, MEX3A, MPZL3, PCDH8, TMEM209, TBC1D4, SOX4, SEMA7A, CDO1, PHF20, TRIM32, ZNF275, LIMK2, PTPRO, ALDH7A1, ENTREP3, RASL11B, CITED4, SESN3, PBX1, BLNK, AFAP1, CCDC18, ATG16L2, ACSM3, MLH3, DTL, SESTD1, MARVELD1, SOX9, TLR2, IFITM3, GABBR1, MYC, TMEM9, CLU, MFGE8, ENGASE, TGIF2, GPLD1, HLA-DRB5, TEX9, IGFBP4, TIFA, CYP2E1, SMO, TMEM131L, SEMA3B, ZBTB12, AFAP1L1, WDR35, ZNF318, PLA2G4A, TRIM37, TBC1D19, SMPX, PNPLA7, DCTD, MYO1B, LYSMD2, MAGED1, PHC1, KIF12, PRPS2, ZC3HAV1L, GRK3, ATR, PRPF40B, FHDC1, VNN1, SLC12A2, NOD1, TNFSF10, MLXIP, SHISA2, SORD, SLC23A3, PHLDB2, CNN3, NEMP1, ZNF503, ALMS1, SP5, TFPI, ZNRF3, RASA3, KLHL24, LARGE1, FARP1, CES1, ZBTB25, FGFR4, ESPL1, MCM8, PAICS, ZFP90, CENPF, ZNF12, ZNF462, IRF2BP2, PSRC1, CACHD1, TRIM24, RNF32, WWP1, ZNF704, DMPK, STK39, RNF43, TNS4, MSI1, UTRN, HUNK, FRAS1, SLC39A10, HDAC11, GRAMD1A, GLRX, CC2D2A, VAV3, NAPEPLD, TTC23, CIT, TBC1D9, PRKD3, RHOBTB3, ZNF618, ZNF397, KCNQ1, KLHL8, IMPDH2, SLC27A2, PLS3, CGNL1, AGR3, SLC44A2, GAS6, CDCA7, GKAP1, AK7, PRRC2B, ESRRG, TEAD2, SMARCD3, PRELP, PHLPP1, TNFRSF19, ZBTB38, RGS12, LCP1, QSOX2, WWTR1, ERI2, DYNC2H1, RPRD1A, BCKDHB, CABCOCO1, CIBAR1, ATM, DDO, RGMB, KLHL23, CPN1, CDC42EP1, FGD1, IRS1, LAMB3, FADS1, TRIM44, RDH16, MCC, LIPT2, IMMP2L, NFIA, ARHGEF4, LRIG1, HMBOX1, PSD3, FBXO21, NIN, KCNE3, FSTL1, DDB2, MIF, SLC19A2, AQP1, DAPK2, TIPE1, SLC14A1, ZNF496, DACH1, NAP1L1, TXNDC16, DCT, SDC4, ARHGAP39, NRG4, PICALM, POGK, SRL, ANGPT2, GINS1, POGLUT1, TIMELESS, CIITA, PTPRM, CSAD, POLI, XRCC5

Column: mmc3.xlsx-Table_S3-Unnamed_1
Caption: 2007, ASCL2 (van der Flier et al., 2009), and SMOC2 (Muñoz et al., 2012) (**Table S3**)  Table S3. Average Fold Changes in Two Mucos Samplesp < 0.05
Genes (312): CDK6, UCP2, TRIM29, GDF15, DNAH2, RAD51AP1, FGGY, H2AC12, PDZRN3, HJURP, CDC25C, MAP3K20, PCNX2, NAP1L1, FERMT1, BEX2, CRYBA2, SESN1, UHRF1, CHEK1, CDT1, TSPAN5, ART3, MCM6, GRAMD1A, MSI1, INSL5, FYB1, PAK6, FSCN1, PGF, STMN1, SLC29A4, TUBA1A, TDP1, MAD2L1, NOTCH1, SCG2, SAMD5, PHACTR3, BICC1, NCOA7, FGFR4, GYG2, TGIF2, FEV, SAXO5, PLEKHS1, SMO, LDLRAD3, SLC38A11, SLC7A5, ESPL1, BIRC5, FGF9, KIF4A, CEMIP, ASB9, POU2F3, DBN1, FGFR1, NUSAP1, HDGFL3, SMOX, NAV1, IFFO2, HS6ST2, SNTB1, H2BC11, TTR, TFPI, SMOC2, SLC28A3, BASP1, C4orf46, NEMP1, LDOC1, NMU, TMEM25, MYOT, PNISR, DEPDC1, HLA-DRA, PXDN, DEFA6, PPM1H, PKDCC, CYP4X1, CACHD1, TPH1, SLC39A2, PHC1, TTK, TIPE1, ALOX5, PCSK1, TCTN1, PTPRD, LRP4, HASPIN, SLC19A3, RPGRIP1L, RAB36, ALDH1B1, RUBCNL, ELOVL7, RNASE3, SPC24, ARID5B, PTPRG, MYEF2, NREP, HAUS5, FZD7, PTGS1, RHOBTB1, POU2AF2, ARNT2, POLR1G, SPC25, PKMYT1, RPL39L, PBK, FN1, GABRB2, SLC29A1, DMKN, TMPO, CPB1, CDK1, AQP1, ZNF285, KCNE3, PGGHG, IGF1R, AZGP1, RTN1, SLCO5A1, DGAT2, SLC6A6, TGFBR3, CACNA1A, FGFBP3, ASPM, CDCA7, HTR3E, ATP6V1C2, FEN1, PRTFDC1, MCM8, GCG, MTURN, STOX1, KNTC1, MYL6B, PLAGL1, SNN, LARGE2, PYY, CENPH, XRCC2, KNL1, LEF1, PRIM1, NRXN2, PCMTD2, PPY, HILPDA, LGR5, INSM1, TEAD2, TNS1, CD83, RDM1, ANXA1, GRK3, PROX1, EPHB2, OBSL1, ADA2, AKR1B1, SOX4, TMEM35A, LIG1, TSPAN2, RIMBP2, ADAM32, SLC2A4, MCM3, SLCO3A1, DAB2, DHFR, PLEKHB1, VSNL1, PTPRO, NR0B2, MKI67, ISYNA1, SACK1D, KIF11, BRCA1, CLDN2, ID4, FOXRED2, ETS2, GLIS3, SLC43A3, ENC1, REEP1, RNF144A, CACNA1D, TMEM150C, SHISA9, BUB1B, GMPR, CENPQ, DTL, ARMC10, APCDD1, PLPPR1, RAD54B, PHLDA1, PGAP1, AIF1L, SH2D6, GP2, ARL4C, MEX3A, LBH, MAPDA, XKRX, NEK2, SLC7A2, ALCAM, GTSE1, SST, TM4SF1, MAD2L2, POLQ, IRAG2, SFR1, BCL11A, PHGDH, TMEM132A, SEMA4C, SCD5, CDKN3, PDE2A, PTP4A3, TCEA2, OXGR1, TMEM237, ST6GAL1, NOS2, ROBO3, CHGB, TCF7, KIF26A, PSTPIP2, LGR6, PRNP, NKX2-2, ESCO2, BUB1, DACT2, SCG5, APOLD1, CELF5, RGMB, CHGA, WDR35, EPHB3, CAPN6, LMCD1, ZNF618, CCDC150, NCAPH, FANCD2, SLC16A11, CLTCL1, IGFBPL1, TTC39C, AURKB, AVIL, KANK2, PTGDR, TRIM59, RNF43, PPT1, TOP2A, CLDN1, PRKCQ, C1R, PIMREG, REG1A, OLFM4, DMD, DPYSL3, SKA3, LRRC36, ETV1, PTK7, SMARCC1, HAS2, CKAP2L, CTSV, CDCA5, ATRIP, OR51E2, UBE2C, SH3GL2, CPE
